Paper: PMC10873958
Gene lists read by software from the paper's tables and supplementary files (Rummagene). Names were converted to human gene symbols, whatever the organism studied; row order is not kept.

Column: DataSheet1.docx-0-Target_Gene_Name
Genes (14): ELAVL1, HTT, NPSR1, KMT2A, ACHE, ALDH1A1, KDM4E, NPC1, POLB, FTL, DYRK1A, RORC, MAPT, APEX1
